Paper: PMC5063158
Source: Rummagene, which extracts columns of genes from supplementary tables. Genes are given as human symbols even where the study used another organism, and not in the table's order.

Column: EHF2-3-086-s001.doc-1-Unnamed_2
Caption: (Agilent, Santa Clara, CA, USA). A table summarizing assayed proteins can be found in **Supporting Information, Appendix S1**  Supporting info item  Click here for additional data file
Genes (14): CXCL8, DKK1, GDF15, IL6, MMP1, MMP10, MMP13, MMP9, PMP2, TIMP1, TIMP2, TIMP4, TNNI3, TNNT2
